Paper: PMC11031386
Gene lists read by software from the paper's tables and supplementary files (Rummagene). Names were converted to human gene symbols, whatever the organism studied; row order is not kept.

Column: mmc1.pdf-1-Unnamed_0; mmc4.pdf-60-Unnamed_0
Genes (14): COX20, OGDH, COX6C, COA1, COX6A1, TFAM, TTC19, SURF1, UQCC2, UQCR10, PDHB, CYC1, NDUFA7, SDHB

Column: mmc2.xlsx-DNMTs-BTK-MEF2B-NSD2-Gene
Genes (7): PLCG2, BTK, NSD2, DNMT3A, MEF2B, DNMT3B, DNMT1

Column: mmc2.xlsx-MCL_genes-gene
Genes (39): ZNF117, NOTCH2, TP53, PCDHB2, KMT2D, CDH8, HEPH, COL11A1, UBR5, FAT4, OGDHL, ATM, BIRC3, SI, TLR2, NSD2, DLC1, PLXNB3, COL16A1, ROBO2, NOTCH1, ESX1, POT1, ANK2, DHDH, EIF2AK4, CCND1, CTNNA2, MEF2B, MRGPRF, SALL3, ATP11C, GRIN2A, SMARCA4, SMC1A, CDKN2A, MTAP, NIN, RB1

Column: mmc2.xlsx-Metabolic_genes-gene
Genes (456): UPB1, COMT, CYP2C19, AOC1, GSTZ1, NDUFA9, UQCRC1, NDUFB6, SMOX, UGT1A10, GLRX5, UCK2, CYP2A13, SUCLA2, MAPDA, CYP2U1, UMPS, NME1, PDK1, CYP39A1, POR, CYCS, UQCRC2, RRM1, COQ10B, COX11, NDUFA2, BSG, NDUFB7, CYP2A7, PFAS, UGT1A5, ACSM5, SLC26A2, CYP4V2, SLC25A27, AK7, IDH3G, NDUFAF4, AK2, PAPSS2, BPNT1, HAGH, ADK, CYP4B1, PDP1, GSTA5, DPYD, UGT3A2, ATP5PD, AOC2, AMPD3, TMEM126B, RRM2, IMPDH2, ENTPD5, PDPR, MAOA, AKR7A2, DPYS, AS3MT, PNP, ACAD9, CMBL, DHODH, SULT1B1, DCTD, GMPS, NDUFA7, UCP2, CES1, GSTM3, FDX2, PPAT, CYP2W1, UGT2A3, TBXAS1, MAT2A, MAOB, OPLAH, CYP46A1, GGT1, ARNT, ARNT2, ACSM2B, NDUFS8, ENTPD1, UGDH, UQCRB, ATP5MC2, PDHA1, ADH5, ATP5F1B, CES3, ACSM4, NDUFA3, HEMK2, SCO2, DPEP1, NDUFC2, ME2, ENTPD6, SDHD, TRAP1, PDK3, AKR1A1, UQCRQ, ETFDH, GGT6, NUDT5, UQCRFS1, BPHL, IDH3B, CYP1A2, CYP26A1, NDUFAF6, VDAC1, ALDH2, CYP4F8, MDH2, FMO3, MGST2, ECSIT, UCKL1, LHPP, GSS, NCOA2, TYMS, AKR7L, IDH2, SLC35D1, CYP2E1, TK2, DNPH1, UGT1A6, MT-ND1, ENTPD2, NDUFA10, ADH1C, CYP11B2, GSTP1, DGUOK, ATP5PO, CYB5R3, MT-ND3, NDUFB2, GLYAT, APRT, UGT2B7, NDUFS1, SDHA, PDP2, UGT2B28, NDUFAF5, NDUFB9, RXRA, DLAT, CS, NDUFA8, CYP4A11, CES2, DPEP3, MAT2B, COX6B1, CYP8B1, UGT1A3, CYP1A1, GPX1, SUCLG1, NT5C1A, COQ10A, IDH3A, ACSM1, CDA, GSTA2, NME3, COX6A1, ADH6, RRM2B, CYP3A5, NDUFA6, NUDT15, DLST, NDUFA13, SCO1, HPGDS, NFS1, MT-CO2, TYMP, ATP5MC3, CYP11B1, CYP51A1, NAT1, SULT2B1, AHRR, COX18, CHAC2, GSTM1, CYP2C8, PODXL2, CYP2J2, MT-ATP6, NDUFS3, SLC16A1, UPP1, ADA, UGT2B10, PTGIS, CTPS2, GGT5, CYP4A22, DUT, NDUFAF7, MT-ND6, UGT2B17, SULT1C4, CYP2C18, LDHB, LDHAL6A, LDHA, SLC25A28, PTGES3, ETFB, ISCA1, NDUFAF1, ADH1B, NDUFS7, COX16, COX6C, ETFA, ME3, DCTPP1, ACSS1, PDHA2, GSTO2, AMPD1, ATP5F1E, SLC16A3, NUDT18, CYP27B1, SAMHD1, GCLM, LDHC, GSTM4, GLRX, ATP5PB, NT5C2, NT5C3A, SUCLG2, EPHX1, CYP2B6, ALDH3A1, TXN, LYRM4, IMPDH1, PAPSS1, GSTA4, GMPR, SLC35B3, COX5A, FDX1, NUDT13, ADH4, UGT2B4, MAT1A, NT5C1B, MGST3, NDUFS6, COX4I1, AK5, ALDH1A1, FDXR, NNMT, PDHB, SDHC, ABHD10, UGP2, MT-CO1, AKR7A3, GSR, GGT7, ACY3, HSP90AB1, NQO2, SDHB, CYP7A1, ADH7, POMC, CYP4F2, SULT1A1, COX19, GSTO1, CYP26C1, CYP3A7, UGT1A8, NDUFS4, COX5B, HPRT1, UGT2B11, CYP19A1, NDUFA11, SLC25A37, ACSS2, DTYMK, ISCU, SULT1A3, MT-CO3, CYP7B1, FXN, CYP24A1, CYC1, CYP11A1, AMPD2, NDUFA1, CBR3, AIP, ENTPD4, GUK1, CYB5B, NDUFB10, LDHAL6B, ENTPD7, CYP3A4, LRPPRC, ISCA2, UGT2A1, SULT4A1, SULT2A1, NCOA1, NUBPL, MT-ND2, NDUFV2, L2HGDH, UCK1, NDUFAB1, CYP2R1, NDUFV3, GLYATL3, NAT2, ADH1A, GSTM2, CYP4F22, ENTPD3, ATP5F1A, GSTA1, SLC35B2, NDUFAF2, PDK4, GMPR2, GCLC, FMO2, UQCR10, CYP2S1, CYP27A1, NDUFC1, PAOX, ATP5MG, AADAC, NME4, ME1, FAHD1, UCP3, PPARD, SULT1E1, CMPK1, SLC26A1, CYP4F3, NT5C, ATIC, UCP1, NME2, MTRR, DCK, AK9, TIMMDC1, NT5M, MGST1, UGT1A7, UGT2B15, NNT, CYP26B1, CHAC1, FH, CAD, TK1, COX14, NDUFV1, CYP2D6, SULT6B1, D2HGDH, ATP5F1D, AGXT2, PUDP, GART, ALDH1B1, ACSM2A, TPST1, NUDT1, TPST2, CNDP2, ATP5MC1, UGT1A4, CTPS1, NDUFS2, UQCR11, MT-ND4, GDA, AHCY, NDUFB8, OGDH, AK1, PDK2, CYP2A6, MPC1, ADHFE1, ITPA, SURF1, CYP21A2, ESD, GGCT, PDHX, SULT1C2, CYP1B1, FMO1, GLYATL2, GLO1, UPP2, SULT1A2, CYP2C9, TXNRD1, NDUFB1, XDH, MT-CYB, ATP5F1C, NDUFA5, COX7B, MT-ND5, SLC16A8, ADPRM, SLC25A14, MPC2, MTR, NT5E, CYP4F11, CYP4F12, TPMT, DLD, AHR, PTGS1, ENTPD8, COX7A2L, NDUFB5, GSTM5, CYP2F1, UGT3A1, ACO2
